Gene lists read by software from the paper's tables and supplementary files (Rummagene). Names were converted to human gene symbols, whatever the organism studied; row order is not kept.

Genes (5): MMP3 COMP IL6 CHI3L1 IL18
Column: diagnostics-11-00052.nxml--Biomarker
Caption: multivariate logistic regression analysis comparing OA and PsA biomarker serum levels are presented in **Table 2**  Results of univariate and multivariate logistic regression analyses comparing serum levels of OA to PsAOR (95% CI)MMP-1MMP-3PG-AGIL-6IL-18YKL-40IL-20COMP

Paper: PMC7824573
